Source: Rummagene, which extracts columns of genes from supplementary tables. Genes are given as human symbols even where the study used another organism, and not in the table's order.

Genes (704): AAAS, AARS1, ABCE1, ABCF1, ABCF2, ABCF3, ABHD12, ACAA2, ACACA, ACADVL, ACAT1, ACLY, ACO2, ACSS1, ACTL8, ACTN4, ACTR2, ACTR3, ADAR, ADSL, AGK, AHCY, AHNAK, AIFM1, AIMP2, AIP, AK2, AKR1A1, AKR1B1, AKR7A2, ALDH18A1, ALDOA, ALDOC, ALG1, ANP32A, ANXA11, ANXA7, APEH, APEX1, APRT, ARCN1, ARHGAP4, ARHGDIA, ARHGDIB, ARHGEF2, ARPC1B, ARPC3, ASNS, ASS1, ATIC, ATP13A1, ATP2A2, ATP5F1A, ATP5F1B, ATP5F1C, ATP5MK, ATP5PB, ATP5PD, ATP5PO, ATP6V1A, ATXN2L, BANF1, BAX, BAZ1B, BLVRA, BOP1, BST2, BUB3, BZW2, C1QBP, CACYBP, CAD, CALR, CAND1, CANX, CAPRIN1, CAPZA1, CAPZB, CARM1, CBR1, CBS, CBX3, CCAR2, CCNB1, CCT2, CCT3, CCT4, CCT5, CCT6A, CCT7, CCT8, CD38, CDC37, CEBPZ, CFL1, CHD4, CKAP4, CKAP5, CKB, CLIC1, CLTC, CMPK1, CNDP2, CNP, COPA, COPB1, COPB2, COPG1, CORO1A, CORO1C, CPNE1, CPNE3, CPT1A, CS, CSE1L, CSTB, CTPS1, CTSB, CTSC, CX3CR1, CYB5B, CYC1, CYRIB, DAD1, DARS1, DBNL, DCPS, DDB1, DDOST, DDX1, DDX10, DDX17, DDX18, DDX21, DDX31, DDX39A, DDX47, DDX5, DDX6, DECR1, DEK, DEPTOR, DHCR7, DHX15, DHX36, DHX9, DKC1, DLAT, DLD, DNAJA1, DNM1L, DPP3, DRG1, DSP, DUT, DYNC1H1, DYNC1LI1, DYNLL1, EDC4, EEF1B2, EEF1D, EEF1G, EEF2, EFTUD2, EIF2A, EIF3A, EIF3B, EIF3D, EIF3F, EIF3G, EIF3I, EIF3L, EIF4A1, EIF4G1, EIF5B, EIF6, ELAVL1, ELOC, EMD, ENO1, EPHX1, EPRS1, ERO1A, ERP29, ESYT1, ETFA, ETFB, EXOSC6, FAH, FANCI, FARSB, FASN, FBL, FDFT1, FEN1, FH, FKBP4, FKBP8, FLNA, FN1, FTSJ3, FUBP1, FUBP3, FXR1, G3BP1, G6PD, GANAB, GAPDH, GART, GATAD2B, GATD3, GBE1, GCN1, GDI2, GEMIN5, GFM1, GGCT, GLO1, GMDS, GMPS, GNAI2, GNL3, GOT2, GPI, GSR, GSTO1, GTF2I, GTPBP4, H3C1, H4C1, HADHA, HADHB, HAT1, HCFC1, HCLS1, HDGF, HDLBP, HLA-A, HLA-C, HM13, HMGB1, HMOX2, HNRNPA2B1, HNRNPA3, HNRNPAB, HNRNPD, HNRNPDL, HNRNPF, HNRNPH1, HNRNPH3, HNRNPK, HNRNPL, HNRNPM, HNRNPR, HNRNPU, HPRT1, HSD17B10, HSD17B4, HSDL2, HSP90AA1, HSP90AB1, HSP90B1, HSPA4, HSPA5, HSPA8, HSPA9, HSPB1, HSPBP1, HSPD1, HSPE1, HSPH1, HUWE1, HYOU1, IARS1, IARS2, ICAM3, IDH2, IDH3A, IFI16, ILF2, ILF3, IMMT, IMPDH1, IMPDH2, IPO4, IPO5, IQGAP1, IQGAP2, IRF4, ITGB7, KARS1, KCTD12, KHDRBS1, KHSRP, KIFC1, KPNA2, KPNB1, LAP3, LARS1, LBR, LCP1, LDHA, LDHB, LGMN, LMAN1, LMAN2, LMF2, LMNA, LMNB1, LONP1, LRPPRC, LRRC47, LRRC59, LRRFIP1, LSP1, LSS, LUC7L2, MACROH2A1, MAGT1, MAP4, MARS2, MAT2A, MATR3, MCCC1, MCCC2, MCM2, MCM3, MCM4, MCM5, MCM6, MCM7, MCMBP, MDC1, MDH1, MDH2, ME2, MIF, MLEC, MRPL39, MSH2, MSH6, MSN, MT-CO2, MTA2, MTCH2, MTHFD1, MTHFD1L, MYBBP1A, MYG1, MYH9, MYL6, MZB1, NAA15, NAMPT, NAP1L1, NAP1L4, NAPRT, NARS1, NASP, NDC1, NDUFS3, NIBAN2, NME3, NNT, NOC2L, NONO, NOP2, NOP56, NOP58, NPEPPS, NPM1, NSF, NTPCR, NUCLEOLIN, NUDC, NUDT5, NUP153, NUP210, NUP50, NUP85, NUP93, OLA1, OPA1, OTUB1, P4HB, PA2G4, PABPC1, PABPC4, PAICS, PARP1, PC, PCBP1, PCBP2, PCCA, PCCB, PCNA, PDCD11, PDCD4, PDCD6IP, PDE12, PDIA3, PDIA4, PDIA6, PEBP1, PES1, PEX11B, PFAS, PFKM, PFKP, PFN1, PGD, PGK1, PGP, PHB1, PKM, PMPCA, PMPCB, POLD2, POLDIP2, PPA1, PPAT, PPIA, PPIB, PPM1G, PPP1CB, PPP2R1A, PPP6R1, PRDX1, PRDX2, PRDX3, PRDX4, PRDX5, PRDX6, PREB, PRKDC, PRMT1, PRPF19, PRPF40A, PRPF6, PRPF8, PSMA1, PSMA2, PSMA3, PSMA4, PSMA5, PSMA6, PSMA7, PSMB1, PSMB10, PSMB2, PSMB3, PSMB4, PSMB5, PSMB6, PSMB7, PSMB9, PSMC1, PSMC2, PSMC4, PSMC5, PSMC6, PSMD1, PSMD11, PSMD12, PSMD13, PSMD14, PSMD2, PSMD3, PSMD6, PSME1, PSME2, PSME3, PSME4, PTBP1, PTDSS1, PTGES3, PUF60, PUS7, RAB10, RAB5C, RAB7A, RAC1, RACK1, RAN, RANBP2, RANGAP1, RBBP7, RBM39, RCC2, RECQL, REEP5, RFC2, RFC3, RFC4, RNH1, RNMT, RNPEP, RPL10, RPL10A, RPL11, RPL12, RPL13, RPL14, RPL15, RPL18, RPL18A, RPL19, RPL21, RPL22, RPL23, RPL24, RPL27A, RPL28, RPL29, RPL3, RPL30, RPL34, RPL35A, RPL36, RPL38, RPL4, RPL5, RPL6, RPL7, RPL7A, RPL8, RPN1, RPS12, RPS14, RPS16, RPS2, RPS23, RPS25, RPS27, RPS28, RPS3, RPS3A, RPS4X, RPS5, RPS6, RPS8, RPS9, RPSA, RRBP1, RRP1, RRP12, RRP1B, RSL1D1, RTCB, RTN3, RTN4, RUVBL1, RUVBL2, S100A11, S100A4, SAFB, SCAMP2, SCAMP3, SEC22B, SEC24C, SEC61B, SEPTIN6, SEPTIN7, SEPTIN9, SERBP1, SERPINB6, SF3B1, SF3B2, SF3B3, SFN, SFPQ, SFXN1, SH3GLB2, SHMT2, SLC1A4, SLC25A13, SLC25A20, SLC25A3, SLC25A5, SLC38A5, SLC3A2, SLC7A5, SMARCA5, SMARCC1, SMARCE1, SMC1A, SMC2, SMC4, SND1, SNRNP200, SNRPD2, SNRPD3, SNU13, SPCS2, SPTAN1, SPTBN1, SQLE, SQSTM1, SRM, SRP68, SRP9, SRPRA, SRPRB, SRRM2, SRRT, SRSF1, SRSF3, SRSF6, SRSF7, SSB, SSR4, SSRP1, STIP1, STRAP, STT3A, STT3B, SUPT16H, SURF4, SYNCRIP, TAGLN2, TALDO1, TAP1, TAPBPL, TARDBP, TBCA, TBL2, TBL3, TCOF1, TCP1, TECR, TFRC, TIMM44, TK1, TKT, TLN1, TMCO1, TMEM214, TMEM33, TMPO, TMPPE, TMT1A, TMX2, TMX3, TNPO1, TOMM40, TOMM70, TOP1, TOP2A, TOP2B, TPI1, TPM4, TPX2, TRA2B, TRABD, TRAP1, TRIM28, TRIP13, TSLIG3A, TSN, TTLL12, TUBA4A, TUBB, TUFM, TWF2, TXN, TXNDC12, TXNDC17, TXNDC5, TXNL1, TXNRD1, U2AF1, U2SURP, UBA1, UCHL5, UCK2, UNC45A, UNC93B1, UQCRC1, UQCRC2, USO1, USP10, USP5, USP7, UTP6, VAPA, VARS1, VCP, VDAC1, VDAC2, VDAC3, VPS35, WDR36, WDR43, XPO1, XPO5, XRCC5, XRCC6, YWHAB, YWHAE, YWHAG, YWHAH, YWHAQ, YWHAZ, ZMPSTE24
Column: oc2c01219_si_002.xlsx-Table_S3-Unnamed_2
Caption: oc2c01219_si_002.xlsx

Paper: PMC9951290
